Source: Rummagene, which extracts columns of genes from supplementary tables. Genes are given as human symbols even where the study used another organism, and not in the table's order.

Genes (6): ACOX1 CPT2 FAS GAPDH H6PD MMP12
Column: rsos172182.nxml--gene
Caption: values after normalization to glyceraldehyde 3-phosphate dehydrogenase (GAPDH). The primer sequences are provided in **table 3**  Primer sequences of RT-qPCR amplificationFASMEG6PDHSREBP-1cPPARαACOX1GAPDHACCCPT1CPT2

Paper: PMC6083717
